Paper: PMC7661751
Gene lists read by software from the paper's tables and supplementary files (Rummagene). Names were converted to human gene symbols, whatever the organism studied; row order is not kept.

Column: Table_2.XLSX-Sheet1-Supplemental_Table_2_Genes_targeted_for_silencing_in_the_SureSilencing_siRNA_Array_kit
Caption: Click here for additional data file
Genes (43): AKT1, BCL10, CD40, CHUK, EGFR, ELK1, FADD, IGF1R, IKBKB, IKBKE, IKBKG, IL1R1, IRAK1, IRAK2, LTBR, MALT1, MAP3K1, MAP3K3, MAP3K7, MYD88, NFKB1, NFKB2, NFKBIA, NFKBIB, PIK3CG, PRKCQ, RELA, RELB, RIPK1, TEC, TICAM1, TICAM2, TLR1, TLR2, TLR3, TLR4, TNFRSF10A, TNFRSF10B, TNFRSF1A, TRADD, TRAF2, TRAF3, TRAF6

Column: Table_1.XLSX-Table_S1a-Table_S1a_NF-κB_signaling_pathway_genes_proteins_used_in_pharmacologic_inhibition
Caption: Click here for additional data file
Genes (95): ACTB, AKT1, B2M, BAX, BCL10, BCL2, BCL2A1, BCL2L1, BCL2L11, BNIP3, CASP4, CCL23, CD274, CD40, CD44, CHUK, CIDEA, CRP, CXCL8, CXCR2, CXCR5, E2F3, EGFR, ELK1, FADD, FAS, FGF8, FN1, GAPDH, HPRT1, IER2, IFNG, IGF1R, IKBKB, IKBKE, IKBKG, IL1A, IL1B, IL1R1, IL1RN, IL2RA, IRAK1, IRAK2, IRF2, JUNB, LTBR, MADCAM1, MALT1, MAP3K1, MAP3K3, MAP3K7, MAP4K1, MMP9, MYB, MYD88, NFKB1, NFKB2, NFKBIA, NFKBIB, NFKBIZ, NOS2, NQO1, NR4A2, PGR, PIK3CG, PRKCQ, PTPN13, RELA, RELB, RIPK1, RPL13A, SELENOS, SELP, SLC3A2, SOD1, SOD2, SOX9, TICAM1, TICAM2, TIFA, TLR1, TLR2, TLR3, TLR4, TNFRSF10A, TNFRSF10B, TNFRSF1A, TNFSF13B, TNIP3, TRADD, TRAF2, TRAF3, TRAF6, TREM1, VCAM1

Column: Table_1.XLSX-Table_S1b-Unnamed_2
Caption: Click here for additional data file
Genes (484): AAAS, ACAA1, ACAD9, ACADM, ACAT1, ADAR, ADNP, AGPS, AIF1, ALDH18A1, ALDOA, ALYREF, ANXA1, ANXA11, ANXA2, ANXA6, AP1B1, APEX1, AQR, ARID2, ARPC3, ATF1, ATM, ATOX1, ATP5PO, BAZ1A, BAZ1B, BID, BIN2, BPNT1, BRCC3, BRD4, BRD8, BRIX1, BTAF1, BTF3, C1QBP, C6orf58, CALR, CAPG, CCAR1, CD14, CD44, CDC5L, CEBPZ, CHAF1A, CHD4, CHD6, CHD7, CHD8, CKAP5, CLIC1, CLPX, CNDP2, COASY, COPA, COPB1, COPG1, COTL1, COX5B, CPSF1, CPSF3, CPSF7, CPT1A, CTBP1, CTSG, CUTC, DCXR, DDOST, DDX1, DDX17, DDX18, DDX21, DDX24, DDX39A, DDX3X, DDX47, DDX5, DDX51, DDX54, DDX55, DEK, DHX37, DHX38, DIDO1, DIS3, DKC1, DMAP1, DNASE1, DNM1L, DNM2, DNMT1, DOCK2, DOCK5, DOCK8, DOK3, DPP3, DTYMK, DUT, DYNC1H1, EDC4, EEF1B2, EEF1D, EEF1G, EEFSEC, EHD1, ELAVL1, ELF1, ELL, ELMO1, EMD, EMG1, EP300, EP400, ERCC2, ERCC4, ERO1A, ERP29, ETFA, ETHE1, EVL, EWSR1, EZH2, FAM162A, FAS, FEN1, FERMT3, FES, FKBP4, FLNA, FMNL1, FOXK1, FRG1, FSCN1, FUBP1, FUBP3, FUS, FYB1, G6PD, GABPA, GANAB, GAR1, GATD3, GCN1, GGH, GMEB2, GMIP, GNL3, GPSM2, GRN, GRWD1, GSPT1, GSTK1, GSTO1, GSTP1, GTF2I, GTPBP4, H1-10, H2BC12L, HADHA, HCFC1, HCLS1, HDAC1, HDGF, HELLS, HK1, HK2, HMGB3, HMGN1, HMGN5, HNRNPF, HNRNPL, HNRNPM, HNRNPR, HNRNPU, HSD17B10, HSD17B11, HSPA9, IFI30, IL16, ILF3, ILK, IMMT, IMP3, INO80, INTS10, INTS5, IPO4, IPO5, IRF2, IRF5, ISG15, IWS1, KAT2B, KDM1A, KDM1B, KHSRP, KIF2C, KIF4A, KIFC1, KPNB1, KTN1, LAMP1, LAMP2, LAS1L, LBR, LDHA, LETM1, LMNA, LMNB1, LMNB2, LPCAT2, LPXN, LRCH3, LSM4, LSP1, LYAR, MANF, MAP4, MAPK1, MATR3, MBNL1, MCEE, MCM2, MCM3, MCM4, MCM5, MCM6, MCM7, MDC1, MDN1, MED12, MED14, MED15, MED23, MEF2D, MGMT, MLKL, MLLT1, MMAB, MMS19, MNDA, MOGS, MORC3, MRE11, MRGBP, MRTO4, MSH2, MSH6, MTA1, MTA2, MX1, MX2, MYH9, NAMPT, NAT10, NCBP1, NCF1, NCF2, NCF4, NCOA5, NDC1, NFKB2, NIPBL, NME2, NOC2L, NOC3L, NOC4L, NOL6, NOL8, NOLC1, NOP58, NPM1, NSUN5, NUDC, NUDT16L1, NUMA1, NUP35, NUP37, NUP50, NUP54, NUP58, NUP62, NUP88, NUP93, NUP98, OGFR, OGT, ORC4, ORC5, P4HB, PABPC1, PABPC4, PADI4, PARN, PARP1, PARVG, PAXBP1, PBRM1, PDCD11, PDCD6, PDIA3, PDIA4, PELP1, PGK1, PGM2, PHF3, PIAS1, PLCB2, PLEC, PML, PNKP, POLDIP3, POLR1C, POP1, PPIB, PPIG, PPIH, PPP5C, PRAM1, PRC1, PRDX4, PREX1, PRG2, PRKDC, PRPF19, PRTN3, PSIP1, PSME1, PSME2, PSMG1, PTBP1, PTPRC, PWP1, PXK, PYGL, RAB21, RAD50, RALY, RBM10, RBM15, RBM17, RBM19, RBM25, RBM26, RBM28, RBMX, RBP2, RBPJ, RCC1, RCC2, RCOR1, RFC1, RFC3, RFC5, RGP1, RIF1, RNASE1, RNF40, RO60, RPA1, RPA2, RPL14, RRP12, RTN4, RXRB, SAFB, SAFB2, SAMD1, SAMD9, SAMM50, SAR1B, SCML2, SCYL2, SEC13, SEH1L, SEPHS2, SEPTIN9, SERPINB2, SF3A1, SF3A2, SF3A3, SF3B1, SF3B2, SFPQ, SFSWAP, SIN3A, SIRT6, SKAP2, SMC4, SND1, SNRPA, SON, SP100, SP110, SP3, SPC24, SPTAN1, SPTBN1, SRP68, SRPRA, SRPRB, SRRM2, SRRT, SRSF4, STAG2, STAT1, STAT6, STK10, STK4, STRN, STT3A, STX4, SUGT1, SUPT16H, SUPT6H, SUZ12, SYMPK, SYNC, SYNE3, TAF10, TAF15, TAF4, TAF5, TAF7, TBL3, TCEA1, TCF12, TDP1, TECR, TERF2, TFAM, TFCP2, TFRC, THOC1, THOC2, THOC6, THYN1, TIMM13, TIMM44, TKT, TLN1, TNPO3, TOP1, TOP2A, TOP2B, TOR3A, TPM3, TPR, TRIM28, TRIP12, TRRAP, TTC17, TTK, TUFM, UBA1, UBE2S, UHRF1, UQCRC2, UTP18, UTP20, VASP, VAT1, VPS11, VPS39, VPS4B, VRK1, WAPL, WAS, WDHD1, WDR1, WDR3, WDR33, WDR36, WDR43, WDR74, XAB2, XPO1, XPO4, XPO5, XRCC1, XRCC6, ZC3HC1, ZYX

Column: Table_1.XLSX-Table_S1b-Unnamed_3
Caption: Click here for additional data file
Genes (11): CD44, FAS, G6PD, GSTP1, HDAC1, IRF2, MGMT, NAMPT, NFKB2, NOLC1, PPIG

Column: Table_1.XLSX-Table_S1c-Unnamed_1
Caption: Click here for additional data file
Genes (102): ATM, BCL10, BCL2, BCL2A1, BCL2L1, BIRC2, BIRC3, BLNK, BTK, CARD10, CARD11, CARD14, CCL13, CCL19, CCL21, CCL4, CCL4L1, CCL4L2, CD14, CD40, CD40LG, CFLAR, CHUK, CSNK2A1, CSNK2A2, CSNK2A3, CSNK2B, CXCL1, CXCL12, CXCL2, CXCL3, CXCL8, CYLD, EDA, EDA2R, EDAR, EDARADD, ERC1, GADD45A, GADD45B, GADD45G, ICAM1, IKBKB, IKBKG, IL1B, IL1R1, IRAK1, IRAK4, LAT, LBP, LCK, LOC102723407, LTA, LTB, LTBR, LY96, LYN, MALT1, MAP3K14, MAP3K7, MYD88, NFKB1, NFKB2, NFKBIA, PARP1, PIAS4, PIDD1, PLAU, PLCG1, PLCG2, PRKCB, PRKCQ, PTGS2, RELA, RELB, RIGI, RIPK1, SYK, TAB3, TICAM1, TICAM2, TIRAP, TLR4, TNF, TNFAIP3, TNFRSF11A, TNFRSF13C, TNFRSF1A, TNFSF11, TNFSF13B, TNFSF14, TRADD, TRAF1, TRAF2, TRAF3, TRAF5, TRAF6, TRIM25, UBE2I, VCAM1, XIAP, ZAP70
